Paper: PMC9840351 (part 2 of 2)
Gene lists read by software from the paper's tables and supplementary files (Rummagene). Names were converted to human gene symbols, whatever the organism studied; row order is not kept.

Column: 13148_2022_1404_MOESM6_ESM.xlsx-other_myeloid-Gene
Genes (563): MRPL50, RPL23A, RPL32, LRRC8D, CD200, SEC11A, ARPP19, LDLRAD2, TMEM33, DCPH1, AKAP11, PIK3R1, ALG12, COPS2, TYW3, THSD4, PTP4A2, HMGB1, RANBP2, NLRC4, SERPINI1, MMGT1, SHISA4, RPL38, DR1, CHST5, TM6SF1, LIPA, ATP6AP2, EPX, NEDD8, SAXO6, MSMO1, FLACC1, EXOSC3, BHLHE22, UBE2L3, GALNT5, COX6C, PGRMC1, BTF3, FBXO11, MGAT4A, ZBTB6, SUMO3, UQCRB, EXOC5, RNF139, FXR1, UBXN4, NDUFA5, PYM1, MTMR6, SYCP2, CCDC59, NFIL3, ZNF441, CNPPD1, SCN4A, SUMO2, ABCD2, EID2, NINJ2, EOGT, GPR34, POLR3F, CSRP1, POLR1E, ZNF177, GSR, ZBTB11, ESD, TRAK2, RNF103, RPS25, SECISBP2L, SLC25A32, TENT2, OGFRL1, ZMYM5, RTF2, ATL3, SEC22A, NDUFA6, SDAD1, IBTK, CPA5, ARL9, MMADHC, PPIP5K2, P2RX4, LTN1, TAF9B, ESCO1, FGFR1OP2, ERH, LY86, IL5RA, DTWD2, EMC3, RAB3GAP1, KCND3, IFT88, SRP54, PTGDR2, PRG2, FEM1B, ADAMTS3, CYLD, EIF3E, OR2A1, ERRFI1, LRRC42, UBE2D1, TMEM63B, DIAPH3, FANCB, PRKAR2B, NEFM, SAP18, ACAA2, RABGEF1, FH, ORMDL1, CCT2, TRAPPC3L, RGS18, TMSB4X, ATP6V1A, TMTC3, REDIC1, ERG, RPL36AL, BIRC3, RAB2A, NDUFS7, DNAJC19, TBPL1, THOC7, TRIM64B, ATAT1, PIGF, MYNN, GMFB, ALAS1, CXCR4, CAPZA2, CEBPE, ZNF541, ABRACL, PIH1D2, DNAJC28, CAND1, MMP2, ATP5PD, MON2, MYG1, SPPL2A, RPL35A, HSPBP1, CEP57L1, LHX6, GOLGA8S, UFSP2, DCUN1D4, DLL3, ZNF765, C1QTNF1, PALMD, USP1, ZNF706, PDXP, ABCE1, SLC9B1, MRPL42, GKAP1, VAMP4, PPIL4, HNRNPDL, PCDHB13, CASP3, C21orf91, EXOC2, TNFAIP8, FNIP1, ETFA, SERPINB2, CHP1, SKP1, FBXO30, TOMM5, OSBP2, RLN1, MED7, B4GALNT2, DHFR, PPP6C, GPR171, IL13, TPT1, SCML2, NCAM2, ZFP91, ALG5, STYX, DCK, HINT2, TBC1D23, SLC25A20, MAP3K7, SASS6, YPEL4, FAM199X, NUCB1, CLK1, FBXL5, LNX1, UBE2W, COMMD2, ONECUT2, CDC73, RWDD1, IL18, SWT1, MTMR9, ELL2, CPSF2, PDCD5, CNBP, TLR2, PGA4, RNMT, VPS50, TAX1BP1, SUZ12, LCA5, WASF1, TMT1A, SPCS1, SUCNR1, HDAC2, POLD2, SERINC1, RAD54B, SCFD1, CDH5, ATG4C, MAP10, UFC1, ZNF711, NDC1, TROAP, ABI1, XRN2, RNFT1, LRRC58, TRAT1, BFSP2, DHX15, UCHL3, LYSMD3, GAPT, ACAT2, FGF7, CD36, SEPSECS, TMEM170B, LDAF1, NUFIP1, PKHD1, GNG8, ZNF260, FKBP1B, CD1B, TMEM209, DBR1, RPS12, FAT1, PLA2G7, SRP9, MOB1A, ASAH2B, HYDIN, DIPK1A, IL13RA1, MAN2A1, SOWAHC, RPS26, IFT80, ZNF182, DCST1, PPIL3, AXDND1, CHST9, ZNHIT6, RAB21, ARHGEF6, CLC, ANXA7, LTA4H, NHLRC3, TIMM13, PPP2R3A, CD9, LNPK, GPR183, TAL1, ALG6, CCDC152, MORC3, NHLRC2, ATP5F1E, GINM1, SLC9C1, BMP4, IL17C, STK17B, BUD13, ATF7IP, ZNF654, IFNGR1, SGTB, SERPINB9, UFL1, ANAPC16, FAM76B, ALDH2, CCDC82, UQCRH, GSTA1, HAUS3, FASTKD5, MTRF1L, VDAC2, CYB561D2, DCUN1D1, EVI2A, CD47, F8, DQX1, HAT1, RAB6B, RAB11FIP2, USP6NL, ZNG1F, SUV39H2, SAMTOR, ZNF518A, ABHD10, GPR180, MAP3K1, CEP295, PRDX1, MAP3K13, THAP12, ADO, RBMX, SRP72, ZNF639, GPRIN3, MEGF9, SLC35D2, ERGIC2, ACTR10, CTSB, COX7C, PCMT1, TXNDC16, EIF3M, VBP1, IRF6, C18orf32, GLO1, EYA2, KCNJ16, SMIM10, NDUFS1, TUBA4A, CTAGE8, VEPH1, NUTF2, ATP5MC3, CSNK1G3, SNRPB2, PLCXD3, XCR1, NDUFC1, TOMM70, AP1S2, TBCE, JMY, ARRDC4, SPCS3, BRCA2, CDC42SE2, SLC24A2, TENT5A, SPOCD1, KCNA5, SPINK9, DNALI1, ODAD2, ENDOD1, RPL30, ZNF66, UBLCP1, CDC25A, RPS11, VRK1, TMBIM4, TMEM230, IKBIP, CD5L, NUS1, NACA, ZBED5, HIRIP3, TRMT10C, ARL4A, MRPL35, DPH6, STIL, PRSS41, MACIR, RAD18, CALM2, SMIM3, RO60, VWA3B, TXNL1, RPS13, TMEM87B, SDC1, OSTC, SOCS5, SLC30A8, RPL21, CD99L2, KIR3DL1, TCN1, TMEM41B, BRCC3, CBX1, MANEA, PIGK, CNIH1, KLF17, SLC19A2, THAP2, NT5C3A, MNDA, GSTM3, ZBTB41, NPIPA8, SKA3, NIPSNAP3B, CAT, AK9, RALA, MIA2, HTR3A, RPL36A, LRRC40, PGAM1, DOP1A, COMMD3, SLC47A1, MRC1, HRH4, DONSON, CENPW, RCHY1, COX20, TATDN1, LPAR1, KLHL15, MED31, PUS7L, GMFG, VPS26A, USO1, LYPLAL1, ZG16, CNPY2, TMEM60, MICU3, BRK1, PWP1, GPBP1, CXCL3, RLF, YY1, PSMC1, OSTF1, SORBS1, CD200R1, UFM1, ATP5PB, MAPK6, KCNH8, SIX3, TNFSF12, SCOC, MYL6B, MIOS, TRIAP1, PGBD1, ZNF22, SOX4, CHURC1, TSLIG3B, RASA1, POLR2B, C1D, SKIC3, DENND4A, ACO1, HSD3B7, ULBP1, RNASE2, CTAGE6, SLC52A3, NUDCD2, BEX4, ZNF675, TOMM22, IPMK, PCNP, RBM27, LURAP1L, LMBRD1, STAM, EI24, TXNIP, DDO, CUL4B, CCDC112, THUMPD2, FBXL3, CACNG6, DYNC1LI1, SVIP, SREK1IP1, PPP2R3C, AMD1, AKAP7, KLF5, RHBDF1, CASD1, ZNF33A, ZNF326, RRP8, RBM11, POU2F1, ASB9, RPLP2, TCEAL8, TTC32, VPS54, COMMD6, PEDS1, PCDHB14, CTNNAL1
